Source: Rummagene, which extracts columns of genes from supplementary tables. Genes are given as human symbols even where the study used another organism, and not in the table's order.

Genes (7): ASCL1, SYP, NCAM1, NANOG, SOX2, ENO2, POU5F1
Column: 41467_2022_29963_MOESM8_ESM.xlsx-Fig_3B_left_panel-Unnamed_0; 41467_2022_29963_MOESM8_ESM.xlsx-Fig_3B_left_panel-Unnamed_8; 41467_2022_29963_MOESM8_ESM.xlsx-Fig_3E_left_panel-Unnamed_0; 41467_2022_29963_MOESM8_ESM.xlsx-Fig_3E_left_panel-Unnamed_12; 41467_2022_29963_MOESM8_ESM.xlsx-Supplementary_Fig_3C-Unnamed_1; and 2 more

Genes (23): MLPH, SPINK1, TMPRSS2, GATA3, KRT8, GALNT6, ALOX15B, TTC39A, DPP4, AMACR, KRT19, ALDH3B2, SELENBP1, FOLH1, NKX3-1, TFF3, KRT18, TFF1, AGR2, EPN3, KLK3, RHOB, XBP1
Column: 41467_2022_29963_MOESM8_ESM.xlsx-Fig_6B-Unnamed_0

Genes (252): TBX21, PNMA3, LMO1, PRIMA1, CTNND2, SFTPD, NKAIN2, NRG3, NFIX, FBN2, TLR5, GALNT18, ITGA11, SOX8, EFCAB5, CLEC2L, EPAS1, ALG10, MGAT5, POU6F1, SLC38A3, NMU, TWSG1, SLC39A10, PCSK2, PITPNM1, RBP3, HK3, ASIC4, KCNJ12, FZD1, SORCS2, CYP1A2, MSLN, COLEC12, NR4A2, SULF2, BNC2, MYO1H, LHX3, HPDL, RALYL, GLI2, NID1, GLDN, NPTX1, ONECUT1, GRM4, ARC, TMEM119, SYK, ACER2, SFRP5, MDGA1, LTBP1, PTGDR2, MYADML2, DENND1B, RHCG, CTAGE1, TTC34, ACOXL, CBFA2T3, LRATD1, FOXL2NB, PAX2, OBP2B, SSUH2, PAX5, CPM, SLC24A4, WNT7A, TNNT2, CHSY3, C1QTNF8, GRIK3, PRXL2A, PLXNA2, CPED1, SCARA3, SLC10A4, PDE10A, LANCL3, PAK1, LRRC4C, DEPTOR, PCDH10, PLXNC1, PAX7, GDA, EPHX1, ATP8B4, SULT1B1, NOG, NANOS1, ANO1, PIK3R4, SGPP1, SSTR5, LHX6, TBC1D10C, SLC1A3, PAPLN, SHISA8, TMTC2, SLFN13, DCBLD2, LPL, ITGB4, ROR2, SLC51A, EMX1, EDA2R, GALNT16, PKLR, MKX, STMN2, TOX, ACOT4, FAM20C, SUSD3, PREX1, PCOLCE2, ANO9, ITGB3, EFNB1, VWA2, SMTNL2, QRFP, EPHB6, EXPH5, PLD4, GPRIN2, FCN2, HLA-DRA, ZDHHC13, GALNT13, GRIN2A, ACSL5, DTX1, VWA5B1, PTH1R, CALML4, GRIK4, SLC24A3, TENM2, SLC4A7, SCN5A, WNT11, ZNF727, RET, LRP4, CMTM8, CLIC5, LPCAT4, PDZRN4, TNS1, COL13A1, B3GLCT, PTPRK, CEACAM5, TMPPE, ZNF521, HS6ST1, HS3ST4, CPLX2, FGF22, CADM1, MBOAT1, ADAM12, CACNA1B, SORL1, NINL, ACKR3, GLYATL2, GP1BB, NRP2, TCF7L1, SLC34A2, FIBCD1, SOX2, LRP8, GJC1, INSIG1, ETV1, LRRTM3, CDH4, SEZ6, NTRK2, CHGA, DRC5, TUBB6, NEUROG3, HRH2, HS3ST5, CACNA1E, JAKMIP1, BMP7, KIF26A, ERMP1, CIMIP2C, SOCS3, LRRTM4, DAB1, RASD1, MEGF11, BARX1, FLT1, LUZP2, IHO1, TLCD4, TAPT1, SPRN, EPHB1, GLB1L2, CNTN5, UNC5A, CYBA, ZBTB7C, COL12A1, KCNK3, ZNF678, NGF, KLHDC7A, SP5, SLC22A14, CPXM1, COL26A1, ZDHHC21, LBR, OR1F1, SLC7A9, RIPPLY3, SNED1, NKAIN3, PLEK2, ADAMTS14, MMP16, PALD1, SLC4A4, ARHGAP42, SOHLH2, CDH13, RARRES2, HFM1, CYP26A1, ECEL1, SLCO4A1, SEMA4D, KCNH8, KCNJ18, NMBR
Column: 41467_2022_29963_MOESM8_ESM.xlsx-Supplementary_Fig_4B-Genes_annotated_to_enhancers_bound_by_ASCL1_ChIP_and_lost_expression_in_42D_K_D_ASCL1

Genes (798): SLC30A9, ABTB2, BBS10, HS1BP3, USP13, C8orf48, OR51E2, CCDC85A, RAB18, JMJD1C, KLHL32, ST6GALNAC5, ZFP62, NUDT12, SYNE1, DMXL1, WWC3, CD24, FYN, ZNF19, AFG3L2, RHOT2, NEU1, NDUFA5, CLCC1, EHD3, SMOX, SSBP2, CDK5RAP1, CBR4, HS3ST1, DIPK2A, TSTD1, TRPS1, PDP1, ZMIZ1, FGFR1, PRMT7, TMTC3, PEX19, PISD, ITSN2, MRPS9, NUB1, IRX2, OPLAH, POP4, SCRG1, LAMA4, DNAJC12, CDK14, PYGB, TMEM232, MAGEF1, KITLG, PLCL1, SBK1, SPTBN4, ZC4H2, EVPL, DDX41, USP4, HEXIM1, TFAP2C, HRK, LRRC7, AMER1, CRHR1, GNA12, THRAP3, LIPT2, RRAGB, TARS3, GOLGA1, NCOR2, RFC1, MCC, SMYD2, SPAG8, CES3, EPHX4, ZCCHC2, UCK2, DHCR7, TGFBR3, CSNK1G3, FGG, ERAL1, COX5A, TESK2, RNF19B, SP9, ARAP3, RD3, AHRR, PBX1, CYRIB, TRIT1, GPR37, FAM133B, ZNF85, ISCA1, VLDLR, TMEM134, TRMT10A, SRXN1, DEPTOR, SHANK2, DHRS7, CDKN2C, SLC5A1, SEMA5B, GPT2, LAMC1, FOXJ2, SGIP1, KIAA1549, ANKRD17, SPRYD7, MACROD2, RAB9A, HSPB1, CDH15, CCNL1, KLHL31, UQCRC1, RALGPS1, TNPO1, PRKAG2, TSSC4, SETD5, AASDHPPT, SLC45A4, VDAC1, CPOX, MMS19, FAM53A, FHIT, SEC31A, GTF2H5, FLVCR2, STOX2, KCNN3, PKD2, ZNF267, CADM1, TBC1D16, FYRD1, ZNF443, PDCD2, CREB3L2, CDCP1, CIZ1, SS18, SEMA3D, GTF2I, DMTF1, DMPK, SNX16, DLG5, ANKRD28, RAB26, SNX30, ORMDL3, CDH8, ZSWIM1, NRP2, PLXNA2, ZPR1, DENND5B, CFAP221, ACAN, PPP1R15B, GPBP1, SMPDL3A, TTYH2, PNLIPRP2, CTR9, CCDC85C, PPAT, IKZF2, HERC6, ZNF263, FBXO21, TFDP2, TEF, ZFP91, DNMT1, SETD9, ELF2, ARPC5L, SFPQ, RAPGEF5, ATP2B3, GNG10, DCLK1, SNX4, SORBS1, TMEM108, CD34, ICE1, SUPT3H, MLLT1, EXPH5, SFR1, DNAJC5, IMPA2, CEP135, AK4, ALG2, TMSB4X, NDUFAF5, EIF1B, TMED4, TSFM, SOS2, TMEM169, CHCHD4, L3MBTL1, CDHR3, ZBTB32, UQCR10, CAPRIN1, FNTA, TMEM161B, RNF225, HBP1, PLK3, UNC5B, RELL1, FAM111A, EPS15L1, IGSF8, ZBTB33, TARDBP, EED, OTUD1, KHDRBS3, ID2, RAB6B, EPHA4, SERTAD3, IL17RC, RBM44, HACE1, SASH1, LRRC20, ACBD5, SMAD2, SCARB1, ABTB1, MACIR, CDHR1, PKP1, CCNYL1, TARBP2, AFF1, GADD45A, NUDT19, ANKRD35, MED4, OCIAD2, CYB561, TMEM135, TBCD, MLKL, PRDM9, PKN2, TMEM198, EDF1, MGAT1, SEC23B, UFSP2, NMNAT1, XRN1, CNPY3, DPY19L1, CCBE1, PGBDF, ZNF429, PHLDA1, MANSC1, OSBP, RBM15, BACH2, CYP2U1, RNF2, RARB, TAF2, ST14, COQ10A, HSP90AA1, GOLIM4, INPP4B, GFRA3, XBP1, MBLAC2, RNF144B, CHD9, GINS2, ASPH, LEF1, SLC25A25, HELB, DNAJC6, SLC39A4, ARGLU1, RABGEF1, ERN1, DUSP4, PDCD6IP, ELAC1, GASK1A, ZNF696, POLR3GL, TGFB3, LAMA1, HK2, STRN3, CFAP184, PCF11, SYPL1, PREP, KIF4B, PSAT1, GTSE1, SCYL3, PEG10, GATA2, PCSK5, TSTD2, NAALADL2, INPP5A, LRRN1, COPG1, LHFPL2, NKAIN2, DRC10, ERMP1, RASGEF1C, BAIAP2L1, GOLT1A, SQSTM1, RAB32, C9orf152, ZBTB43, CCR2, SAXO1, TTLL3, DEF6, TTC27, RSPH3, MCM5, USP43, AKR1A1, POFUT3, CCDC86, TMEM38B, BNIP1, CD9, NINJ1, RHEB, PGM3, RPS6KA2, EMB, TDP2, ZNF761, FAM76A, AUH, PANX1, ASPSCR1, ABCD4, CSNK2A3, PMAIP1, MATCAP2, SPMAP2L, AKIRIN2, SUSD4, CCDC149, PTPRM, MYBPC3, YWHAG, HPGDS, MYBL2, GBA2, NRP1, ABHD2, SLC25A19, DNPEP, CGN, EHBP1, KPNA5, ZNF492, MYO1H, LRRTM3, ICA1, TMEM64, ANGEL2, SH3GL2, SMPD1, MFSD8, AP2B1, CBLB, NDST1, KSR2, CHSY3, AMD1, PDZD8, HS3ST3B1, PIK3R1, DLX3, BAIAP3, PSD, MAML2, USP7, SRSF4, SPHK2, PHF3, RAB19, TBC1D8, KIF1A, MTM1, SMIM20, ATOSB, ASTN2, GUCY1A2, ADGRV1, FCGR2A, CAPN1, WDR3, GOLGA4, DEDD, SEC61A1, ZNF615, DMRT2, ARMC7, CNIH3, GIT1, ERMARD, E2F7, NEK11, MED21, RHBDL2, C16orf46, NDUFS2, SHMT1, CAST, BTBD3, MFSD11, ZNF26, NPRL2, AIMP2, RAP2B, LPCAT4, PIK3R4, CELSR2, ZNF280B, NDUFAF6, SSX2IP, DMRTA2, CLDN3, NSUN5, LRTM2, RASGRP1, ANK1, NRG3, PCGF5, XPR1, CD58, WDR73, GART, IGSF11, ABHD10, ARK2N, PDX1, NMT2, BNIP2, EPB41L1, AP1AR, DNAJA2, ABR, ME3, PELO, C4BPB, ZNF800, BRD2, PLRG1, DIPK1A, TMEM63A, H2BC5, NUP35, HSP90AB1, PKIB, TMEM88, CTCF, POC5, ARAP1, RABGGTA, INTS8, SLC30A8, TMBIM4, MNS1, PTMA, ZNF205, MRPL3, KDM4A, TBC1D2, MRPL28, KATNBL1, ZNF215, HNRNPH3, RCOR3, SLC35A3, RAB29, MCCC1, GCDH, TMEM106B, OSER1, RAF1, ABCA13, NARS2, CPNE8, FIBCD1, MAP3K12, RHOC, SYNPO2, SPATA6, PHLPP2, ARV1, MIEF2, SNX19, SLC10A6, CAAP1, MAP2K3, USP54, ITPR2, CHD7, RBM17, CDC25B, HMGB1, CUTA, PSMD4, DPYSL4, QDPR, LRFN2, RAP1GDS1, ZNF669, RASGEF1B, DLG3, SULT2B1, IL15, GNAT1, MESP1, AAGAB, GOLGA7, SCAND3, NDC1, SLC44A1, GLDC, EPG5, RBM3, SLC18A2, NTRK2, RPIA, GSK3A, BMPR2, NEU3, COL28A1, KRT18, TMEM128, VWA5A, FAM220A, BBS2, SNAP29, PEX3, BCL10, MED13, DENND1B, MAP3K5, UHRF2, DUSP26, APEX2, SURF4, TPPP, GIT2, SPATA6L, RAB5B, UBE2V2, CASP2, RWDD2A, CSGALNACT2, PDE4B, BCAS4, PPARGC1A, ATP8B4, LRRK1, PPP2R3A, CFHR4, GAS7, SLC20A1, VPS26B, PRPF39, SLC19A2, PCCB, MORN2, ATAD3A, RPS24, ACACB, TADA2A, ANXA6, SPTLC3, ZCCHC4, COBL, CLK1, ATP10D, PTPRF, TBX3, ORC2, TRIM3, ABCG1, FGF9, L2HGDH, HHAT, ARX, CPT1A, TRAF6, ZNF777, TIMM44, CMTM8, UPP1, NUTF2, PLD5, IQSEC1, TRIM8, CACNA1G, TMEM184C, DNAJC1, ANAPC10, MYO15B, ARF3, TCF7, LINGO1, RAB3GAP2, CCM2, IQSEC2, LRIF1, MTAP, HSPA12A, DBNL, PRDM1, SCYL1, YWHAZ, SLC35A2, VIPR1, DNMT3A, JPH4, HHIPL2, GSK3B, C19orf81, CSRP1, PKP3, TSLIG3B, INO80, KNOP1, TBC1D19, ZKSCAN5, ALCAM, ARL5A, RPRM, HIVEP3, RET, OST4, DTD2, RCSD1, RASA2, PRR14, GTF2B, PPFIA2, ELF3, SRSF5, NIBAN1, DNAJC9, USF1, WWC1, RBM34, JAKMIP1, OCLN, NBEAL2, COL25A1, CRABP2, ARSJ, CEP78, QSOX1, AARS1, CRTAP, RNF212B, TMC4, KCNK9, IER5L, CGGBP1, TMX4, RNF128, HJURP, ADAMTS17, ABHD8, KATNA1, NAA60, ANXA5, CXXC5, BAZ2B, PLBD2, GRAMD4, LAPTM4B, HSD17B7, DUS3L, SLC35A4, RNF213, CDH6, PTBP3, CMTM4, CCDC134, RPS4X, IDS, TNFRSF19, TACC2, MCCC2, ST7, NRBP1, PRKDC, C3orf52, SDC1, FBXO5, RAB3A, DGKB, DYNC1H1, SNX7, DUSP10, ZSCAN16, RNF125, STAG1, LPIN2, MPP7, XPO6, FAM107A, ODC1, IL17B, BRI3BP, RNF214, KLHL28, ASB1, SLC5A2, MRPL46, TPH2, ZNF692, SRPK2, PALM2AKAP2, SEC24D, FICD, ABHD11, HNRNPD, TSG101, MYRF, INSRR, DCLRE1C, DAG1, PPFIBP2, FPGT, HAND1, FARP1, RIF1, ACER2, SHROOM1, TMEM120B, COPZ1, SLC15A4, LARP1, NCEH1, GOLM2, TM7SF3, DECR1, LRP6, SCN3B, SEC22B, TTYH1, COL15A1, ARHGEF4, MLF2, ACSS1, UBXN2B, DUSP3, KAT8, CAPN2, ARHGAP24, PMM2, CHAC1, PCOLCE2, EEIG2, SLC26A5
Column: 41467_2022_29963_MOESM5_ESM.xlsx-ASCL1_motif-Gene_Name
Caption: TF, as their rank went from 126th place in non-treated cells to 8th after **3**  Supplementary Data 3

Paper: PMC9046280
